Paper: PMC5517040 (part 36 of 40)
Gene lists read by software from the paper's tables and supplementary files (Rummagene). Names were converted to human gene symbols, whatever the organism studied; row order is not kept.

Column: pcbi.1005633.s013.xlsx-Table_S11-Unnamed_722
Caption: influenza symptoms, as shown in Fig 3 and S2 Fig. There were 10 sDNBs (**S11 Table**)  sDNB and early-warning signals based on the other threshold.(XLSX)  Click here for additional data file
Genes (8): MRPL40, NAGPA, IFITM3, SERINC1, CRISP1, ZDHHC3, RBM38, RFC3

Column: pcbi.1005633.s013.xlsx-Table_S11-Unnamed_723
Caption: influenza symptoms, as shown in Fig 3 and S2 Fig. There were 10 sDNBs (**S11 Table**)  sDNB and early-warning signals based on the other threshold.(XLSX)  Click here for additional data file
Genes (8): CDT1, MSRB2, NKIRAS2, MAP3K1, CHST7, NAPA, FTL, OR6A2

Column: pcbi.1005633.s013.xlsx-Table_S11-Unnamed_724
Caption: influenza symptoms, as shown in Fig 3 and S2 Fig. There were 10 sDNBs (**S11 Table**)  sDNB and early-warning signals based on the other threshold.(XLSX)  Click here for additional data file
Genes (8): HNMT, ANKFY1, VIPAS39, NFE2L2, GIMAP4, SIPA1L1, PRELID3B, ACAT2

Column: pcbi.1005633.s013.xlsx-Table_S11-Unnamed_725
Caption: influenza symptoms, as shown in Fig 3 and S2 Fig. There were 10 sDNBs (**S11 Table**)  sDNB and early-warning signals based on the other threshold.(XLSX)  Click here for additional data file
Genes (8): PDIA6, TMX1, TRANK1, HPD, PLEKHA1, TESK2, SNX24, ODR4

Column: pcbi.1005633.s013.xlsx-Table_S11-Unnamed_726
Caption: influenza symptoms, as shown in Fig 3 and S2 Fig. There were 10 sDNBs (**S11 Table**)  sDNB and early-warning signals based on the other threshold.(XLSX)  Click here for additional data file
Genes (8): SAP30, PAQR5, RPL26L1, RHBDF2, LAPTM4A, SLC35G2, LPIN2, CCHCR1

Column: pcbi.1005633.s013.xlsx-Table_S11-Unnamed_727
Caption: influenza symptoms, as shown in Fig 3 and S2 Fig. There were 10 sDNBs (**S11 Table**)  sDNB and early-warning signals based on the other threshold.(XLSX)  Click here for additional data file
Genes (8): PDK3, RIN2, NDUFA9, P2RY14, GDI2, MT1E, LARP4B, CDV3

Column: pcbi.1005633.s013.xlsx-Table_S11-Unnamed_728
Caption: influenza symptoms, as shown in Fig 3 and S2 Fig. There were 10 sDNBs (**S11 Table**)  sDNB and early-warning signals based on the other threshold.(XLSX)  Click here for additional data file
Genes (8): CDC42EP2, CD55, NUDT15, MRTO4, CIAO2B, ETV6, SPA17, CHGB

Column: pcbi.1005633.s013.xlsx-Table_S11-Unnamed_729
Caption: influenza symptoms, as shown in Fig 3 and S2 Fig. There were 10 sDNBs (**S11 Table**)  sDNB and early-warning signals based on the other threshold.(XLSX)  Click here for additional data file
Genes (8): RREB1, BCL2L14, EIF4A2, SIDT2, DEK, CDKN2A, SUMO3, TCN1

Column: pcbi.1005633.s013.xlsx-Table_S11-Unnamed_730
Caption: influenza symptoms, as shown in Fig 3 and S2 Fig. There were 10 sDNBs (**S11 Table**)  sDNB and early-warning signals based on the other threshold.(XLSX)  Click here for additional data file
Genes (8): UGT2A3, VCAM1, GALNT3, STK16, ZNRD2, ZBBX, NCOA4, CASP4

Column: pcbi.1005633.s013.xlsx-Table_S11-Unnamed_731
Caption: influenza symptoms, as shown in Fig 3 and S2 Fig. There were 10 sDNBs (**S11 Table**)  sDNB and early-warning signals based on the other threshold.(XLSX)  Click here for additional data file
Genes (8): VAMP4, PSMB10, ZFYVE21, AKR1B10, CDH11, FBXL5, IL1RAPL1, ETV3

Column: pcbi.1005633.s013.xlsx-Table_S11-Unnamed_732
Caption: influenza symptoms, as shown in Fig 3 and S2 Fig. There were 10 sDNBs (**S11 Table**)  sDNB and early-warning signals based on the other threshold.(XLSX)  Click here for additional data file
Genes (8): DOCK4, FBXO41, KAT2B, FAM234B, ERGIC3, MYO1A, RAD51D, CSPG4

Column: pcbi.1005633.s013.xlsx-Table_S11-Unnamed_733
Caption: influenza symptoms, as shown in Fig 3 and S2 Fig. There were 10 sDNBs (**S11 Table**)  sDNB and early-warning signals based on the other threshold.(XLSX)  Click here for additional data file
Genes (8): LGALS1, EHBP1, PSMA4, CEP170, STN1, BIRC2, SMARCD3, ISOC2

Column: pcbi.1005633.s013.xlsx-Table_S11-Unnamed_734
Caption: influenza symptoms, as shown in Fig 3 and S2 Fig. There were 10 sDNBs (**S11 Table**)  sDNB and early-warning signals based on the other threshold.(XLSX)  Click here for additional data file
Genes (8): MYH13, CDC42BPA, SCUBE2, CCPG1, IL15, CITED2, STK32B, HSF2

Column: pcbi.1005633.s013.xlsx-Table_S11-Unnamed_735
Caption: influenza symptoms, as shown in Fig 3 and S2 Fig. There were 10 sDNBs (**S11 Table**)  sDNB and early-warning signals based on the other threshold.(XLSX)  Click here for additional data file
Genes (8): ADCY2, SMU1, ATOSB, SEMA3C, MYH6, NECAP1, PSMA7, PRKD2

Column: pcbi.1005633.s013.xlsx-Table_S11-Unnamed_736
Caption: influenza symptoms, as shown in Fig 3 and S2 Fig. There were 10 sDNBs (**S11 Table**)  sDNB and early-warning signals based on the other threshold.(XLSX)  Click here for additional data file
Genes (8): ALDH1B1, STRN3, THUMPD1, TBCC, DOCK1, STX18, SMARCA5, ISOC2

Column: pcbi.1005633.s013.xlsx-Table_S11-Unnamed_737
Caption: influenza symptoms, as shown in Fig 3 and S2 Fig. There were 10 sDNBs (**S11 Table**)  sDNB and early-warning signals based on the other threshold.(XLSX)  Click here for additional data file
Genes (8): THEMIS2, LSM8, ROGDI, CTSS, MED7, CEP15, UBE2E1, HMOX1

Column: pcbi.1005633.s013.xlsx-Table_S11-Unnamed_738
Caption: influenza symptoms, as shown in Fig 3 and S2 Fig. There were 10 sDNBs (**S11 Table**)  sDNB and early-warning signals based on the other threshold.(XLSX)  Click here for additional data file
Genes (8): MYDGF, CRISP3, MRPL15, CD79B, ADAM17, LAMB1, ARL8B, UBE2E1

Column: pcbi.1005633.s013.xlsx-Table_S11-Unnamed_739
Caption: influenza symptoms, as shown in Fig 3 and S2 Fig. There were 10 sDNBs (**S11 Table**)  sDNB and early-warning signals based on the other threshold.(XLSX)  Click here for additional data file
Genes (8): CLEC7A, CAMP, P4HA1, H2BC9, EAF2, FAM120A, VSNL1, STX12

Column: pcbi.1005633.s013.xlsx-Table_S11-Unnamed_740
Caption: influenza symptoms, as shown in Fig 3 and S2 Fig. There were 10 sDNBs (**S11 Table**)  sDNB and early-warning signals based on the other threshold.(XLSX)  Click here for additional data file
Genes (8): TXN2, SDHAF1, FCGR3B, GLUD1, FSTL4, UBE2G2, STAR, SUMO3

Column: pcbi.1005633.s013.xlsx-Table_S11-Unnamed_741
Caption: influenza symptoms, as shown in Fig 3 and S2 Fig. There were 10 sDNBs (**S11 Table**)  sDNB and early-warning signals based on the other threshold.(XLSX)  Click here for additional data file
Genes (8): GADD45GIP1, SPRY1, GCM1, CLEC4E, SHOC2, GM2A, RIF1, SRC

Column: pcbi.1005633.s013.xlsx-Table_S11-Unnamed_742
Caption: influenza symptoms, as shown in Fig 3 and S2 Fig. There were 10 sDNBs (**S11 Table**)  sDNB and early-warning signals based on the other threshold.(XLSX)  Click here for additional data file
Genes (8): DENND5A, SORT1, REEP4, EMC7, PSMB3, DPPA4, PNMA8A, CBS

Column: pcbi.1005633.s013.xlsx-Table_S11-Unnamed_743
Caption: influenza symptoms, as shown in Fig 3 and S2 Fig. There were 10 sDNBs (**S11 Table**)  sDNB and early-warning signals based on the other threshold.(XLSX)  Click here for additional data file
Genes (8): CNIH4, BABAM1, RAB27A, SHANK2, LAMTOR2, SLC25A4, DEFB126, TBC1D22B

Column: pcbi.1005633.s013.xlsx-Table_S11-Unnamed_744
Caption: influenza symptoms, as shown in Fig 3 and S2 Fig. There were 10 sDNBs (**S11 Table**)  sDNB and early-warning signals based on the other threshold.(XLSX)  Click here for additional data file
Genes (7): FKBP1B, GBP2, RGS2, MAN1A1, CORO1B, RIPK1, TPBG

Column: pcbi.1005633.s013.xlsx-Table_S11-Unnamed_745
Caption: influenza symptoms, as shown in Fig 3 and S2 Fig. There were 10 sDNBs (**S11 Table**)  sDNB and early-warning signals based on the other threshold.(XLSX)  Click here for additional data file
Genes (8): HACD3, HTATIP2, TMEFF1, PDE6H, BTN2A2, TBCC, ABCG1, H4C3

Column: pcbi.1005633.s013.xlsx-Table_S11-Unnamed_746
Caption: influenza symptoms, as shown in Fig 3 and S2 Fig. There were 10 sDNBs (**S11 Table**)  sDNB and early-warning signals based on the other threshold.(XLSX)  Click here for additional data file
Genes (8): MSMB, RNH1, C1QA, COPS2, RBM12B, EMP1, TSNAX, SP3

Column: pcbi.1005633.s013.xlsx-Table_S11-Unnamed_747
Caption: influenza symptoms, as shown in Fig 3 and S2 Fig. There were 10 sDNBs (**S11 Table**)  sDNB and early-warning signals based on the other threshold.(XLSX)  Click here for additional data file
Genes (7): CPNE3, TMEM176B, TBL1XR1, SELENBP1, SULT2A1, TMEM160, PAK1

Column: pcbi.1005633.s013.xlsx-Table_S11-Unnamed_748
Caption: influenza symptoms, as shown in Fig 3 and S2 Fig. There were 10 sDNBs (**S11 Table**)  sDNB and early-warning signals based on the other threshold.(XLSX)  Click here for additional data file
Genes (8): FCGR2B, LSM6, NOSIP, HBD, MAMLD1, FTL, CREG1, ROM1

Column: pcbi.1005633.s013.xlsx-Table_S11-Unnamed_749
Caption: influenza symptoms, as shown in Fig 3 and S2 Fig. There were 10 sDNBs (**S11 Table**)  sDNB and early-warning signals based on the other threshold.(XLSX)  Click here for additional data file
Genes (8): KCTD5, SFT2D2, CASP1, FEM1C, CTNNAL1, DESI1, ELOVL2, LAMTOR3

Column: pcbi.1005633.s013.xlsx-Table_S11-Unnamed_750
Caption: influenza symptoms, as shown in Fig 3 and S2 Fig. There were 10 sDNBs (**S11 Table**)  sDNB and early-warning signals based on the other threshold.(XLSX)  Click here for additional data file
Genes (7): RAB20, FAM90A1, TIMM8B, BAZ1A, CLUL1, CHPT1, P2RY13

Column: pcbi.1005633.s013.xlsx-Table_S11-Unnamed_751
Caption: influenza symptoms, as shown in Fig 3 and S2 Fig. There were 10 sDNBs (**S11 Table**)  sDNB and early-warning signals based on the other threshold.(XLSX)  Click here for additional data file
Genes (8): FH, SLC38A7, PJA2, TNFRSF12A, HHEX, UGT2B4, NCOA2, PDLIM5

Column: pcbi.1005633.s013.xlsx-Table_S11-Unnamed_752
Caption: influenza symptoms, as shown in Fig 3 and S2 Fig. There were 10 sDNBs (**S11 Table**)  sDNB and early-warning signals based on the other threshold.(XLSX)  Click here for additional data file
Genes (8): ITPRID2, PGM3, ACP1, ANTKMT, MYO1A, LPAR6, PBLD, GAB1

Column: pcbi.1005633.s013.xlsx-Table_S11-Unnamed_753
Caption: influenza symptoms, as shown in Fig 3 and S2 Fig. There were 10 sDNBs (**S11 Table**)  sDNB and early-warning signals based on the other threshold.(XLSX)  Click here for additional data file
Genes (8): FANCL, COQ10B, FGL1, SMC5, PIP4K2A, CD300A, IGFLR1, MAP3K13

Column: pcbi.1005633.s013.xlsx-Table_S11-Unnamed_754
Caption: influenza symptoms, as shown in Fig 3 and S2 Fig. There were 10 sDNBs (**S11 Table**)  sDNB and early-warning signals based on the other threshold.(XLSX)  Click here for additional data file
Genes (8): MAGEA11, CCL1, S100A12, CDKN2C, CCL13, FANCL, RBM8A, ENY2

Column: pcbi.1005633.s013.xlsx-Table_S11-Unnamed_755
Caption: influenza symptoms, as shown in Fig 3 and S2 Fig. There were 10 sDNBs (**S11 Table**)  sDNB and early-warning signals based on the other threshold.(XLSX)  Click here for additional data file
Genes (8): OLFML2B, LGALS14, CRYBA4, ORC6, STN1, RLN1, RAB7A, SH2B3

Column: pcbi.1005633.s013.xlsx-Table_S11-Unnamed_756
Caption: influenza symptoms, as shown in Fig 3 and S2 Fig. There were 10 sDNBs (**S11 Table**)  sDNB and early-warning signals based on the other threshold.(XLSX)  Click here for additional data file
Genes (8): CSNK1G3, PTK2, CFD, MAN1A1, DISC1, PSMC2, OR2H2, NUDT18

Column: pcbi.1005633.s013.xlsx-Table_S11-Unnamed_757
Caption: influenza symptoms, as shown in Fig 3 and S2 Fig. There were 10 sDNBs (**S11 Table**)  sDNB and early-warning signals based on the other threshold.(XLSX)  Click here for additional data file
Genes (8): KCTD5, PLIN3, LGALS9, NOD2, TLR5, MTMR10, APLP1, BLVRB

Column: pcbi.1005633.s013.xlsx-Table_S11-Unnamed_758
Caption: influenza symptoms, as shown in Fig 3 and S2 Fig. There were 10 sDNBs (**S11 Table**)  sDNB and early-warning signals based on the other threshold.(XLSX)  Click here for additional data file
Genes (8): CYC1, H3C3, MAU2, FPR2, WDR45, WSB2, GLUD2, STMN1

Column: pcbi.1005633.s013.xlsx-Table_S11-Unnamed_759
Caption: influenza symptoms, as shown in Fig 3 and S2 Fig. There were 10 sDNBs (**S11 Table**)  sDNB and early-warning signals based on the other threshold.(XLSX)  Click here for additional data file
Genes (8): LSM4, HOXC10, GPD2, PSMB10, GMFB, MCTS1, IMPACT, HSPA13

Column: pcbi.1005633.s013.xlsx-Table_S11-Unnamed_760
Caption: influenza symptoms, as shown in Fig 3 and S2 Fig. There were 10 sDNBs (**S11 Table**)  sDNB and early-warning signals based on the other threshold.(XLSX)  Click here for additional data file
Genes (8): RPL30, CDKN1C, TMEM45A, TRIM21, BST1, SLC22A4, ECM1, RMDN3

Column: pcbi.1005633.s013.xlsx-Table_S11-Unnamed_761
Caption: influenza symptoms, as shown in Fig 3 and S2 Fig. There were 10 sDNBs (**S11 Table**)  sDNB and early-warning signals based on the other threshold.(XLSX)  Click here for additional data file
Genes (8): COMMD10, AP1S1, MSMO1, RPS9, RBM7, BARD1, SCAPER, SMCHD1

Column: pcbi.1005633.s013.xlsx-Table_S11-Unnamed_762
Caption: influenza symptoms, as shown in Fig 3 and S2 Fig. There were 10 sDNBs (**S11 Table**)  sDNB and early-warning signals based on the other threshold.(XLSX)  Click here for additional data file
Genes (8): PDE3B, PYCR1, PIM2, AIDA, HTR3B, STX12, GPLD1, TSPAN5

Column: pcbi.1005633.s013.xlsx-Table_S11-Unnamed_763
Caption: influenza symptoms, as shown in Fig 3 and S2 Fig. There were 10 sDNBs (**S11 Table**)  sDNB and early-warning signals based on the other threshold.(XLSX)  Click here for additional data file
Genes (8): KCTD5, HLA-B, CBX3, GMPR2, FAM234B, LY96, LAMTOR2, BCL7B

Column: pcbi.1005633.s013.xlsx-Table_S11-Unnamed_764
Caption: influenza symptoms, as shown in Fig 3 and S2 Fig. There were 10 sDNBs (**S11 Table**)  sDNB and early-warning signals based on the other threshold.(XLSX)  Click here for additional data file
Genes (8): LAPTM4A, ECHDC3, PHLDA2, YWHAE, FRS3, OSM, FXYD6, ACSL4

Column: pcbi.1005633.s013.xlsx-Table_S11-Unnamed_765
Caption: influenza symptoms, as shown in Fig 3 and S2 Fig. There were 10 sDNBs (**S11 Table**)  sDNB and early-warning signals based on the other threshold.(XLSX)  Click here for additional data file
Genes (8): HACD1, SLC25A36, PSENEN, RAB33B, HSPA1L, EMP1, ZCCHC2, MYL12B

Column: pcbi.1005633.s013.xlsx-Table_S11-Unnamed_766
Caption: influenza symptoms, as shown in Fig 3 and S2 Fig. There were 10 sDNBs (**S11 Table**)  sDNB and early-warning signals based on the other threshold.(XLSX)  Click here for additional data file
Genes (8): POGLUT2, SLAMF7, IGLL1, ZNF410, UQCRQ, DNPEP, RHOT1, HNMT

Column: pcbi.1005633.s013.xlsx-Table_S11-Unnamed_767
Caption: influenza symptoms, as shown in Fig 3 and S2 Fig. There were 10 sDNBs (**S11 Table**)  sDNB and early-warning signals based on the other threshold.(XLSX)  Click here for additional data file
Genes (7): IFI44L, HNRNPC, TEP1, FRK, ACOT7, ATP6V1C1, PTP4A1

Column: pcbi.1005633.s013.xlsx-Table_S11-Unnamed_768
Caption: influenza symptoms, as shown in Fig 3 and S2 Fig. There were 10 sDNBs (**S11 Table**)  sDNB and early-warning signals based on the other threshold.(XLSX)  Click here for additional data file
Genes (7): OSER1, CCNT1, IFNAR1, CNIH4, SKP2, FABP7, CTBS

Column: pcbi.1005633.s013.xlsx-Table_S11-Unnamed_769
Caption: influenza symptoms, as shown in Fig 3 and S2 Fig. There were 10 sDNBs (**S11 Table**)  sDNB and early-warning signals based on the other threshold.(XLSX)  Click here for additional data file
Genes (7): TRIP12, PUS7L, CCR3, NKX3-2, MOB1A, H2BC21, ZNF639

Column: pcbi.1005633.s013.xlsx-Table_S11-Unnamed_770
Caption: influenza symptoms, as shown in Fig 3 and S2 Fig. There were 10 sDNBs (**S11 Table**)  sDNB and early-warning signals based on the other threshold.(XLSX)  Click here for additional data file
Genes (7): IL13RA1, ACSL4, TESC, ERO1A, ATP13A1, PMAIP1, FCAR

Column: pcbi.1005633.s013.xlsx-Table_S11-Unnamed_771
Caption: influenza symptoms, as shown in Fig 3 and S2 Fig. There were 10 sDNBs (**S11 Table**)  sDNB and early-warning signals based on the other threshold.(XLSX)  Click here for additional data file
Genes (7): PLAT, DNAJC15, SNX4, ERAP2, ARMC9, ZNF394, RERE

Column: pcbi.1005633.s013.xlsx-Table_S11-Unnamed_772
Caption: influenza symptoms, as shown in Fig 3 and S2 Fig. There were 10 sDNBs (**S11 Table**)  sDNB and early-warning signals based on the other threshold.(XLSX)  Click here for additional data file
Genes (7): SNX10, FBXO17, CHCHD2, TMBIM4, APOL3, PLA2G4A, TCIM

Column: pcbi.1005633.s013.xlsx-Table_S11-Unnamed_773
Caption: influenza symptoms, as shown in Fig 3 and S2 Fig. There were 10 sDNBs (**S11 Table**)  sDNB and early-warning signals based on the other threshold.(XLSX)  Click here for additional data file
Genes (6): GALNT1, KCNJ2, MRPL28, OLA1, TMED9, ADCK2

Column: pcbi.1005633.s013.xlsx-Table_S11-Unnamed_774
Caption: influenza symptoms, as shown in Fig 3 and S2 Fig. There were 10 sDNBs (**S11 Table**)  sDNB and early-warning signals based on the other threshold.(XLSX)  Click here for additional data file
Genes (7): NOD1, AVPI1, RNF138, HLX, SEC24D, DCLRE1C, MRPS33

Column: pcbi.1005633.s013.xlsx-Table_S11-Unnamed_775
Caption: influenza symptoms, as shown in Fig 3 and S2 Fig. There were 10 sDNBs (**S11 Table**)  sDNB and early-warning signals based on the other threshold.(XLSX)  Click here for additional data file
Genes (7): CHCHD2, APOL6, H3-4, UBE2L6, IMPACT, TIMP4, LYST

Column: pcbi.1005633.s013.xlsx-Table_S11-Unnamed_776
Caption: influenza symptoms, as shown in Fig 3 and S2 Fig. There were 10 sDNBs (**S11 Table**)  sDNB and early-warning signals based on the other threshold.(XLSX)  Click here for additional data file
Genes (7): CLEC4A, ZNRD2, CCDC88A, GART, NAT2, ENSA, FKBP1B

Column: pcbi.1005633.s013.xlsx-Table_S11-Unnamed_777
Caption: influenza symptoms, as shown in Fig 3 and S2 Fig. There were 10 sDNBs (**S11 Table**)  sDNB and early-warning signals based on the other threshold.(XLSX)  Click here for additional data file
Genes (7): ZNF286A, GDAP1, METTL18, STX5, MRPS18C, TMBIM4, FCGR2B

Column: pcbi.1005633.s013.xlsx-Table_S11-Unnamed_778
Caption: influenza symptoms, as shown in Fig 3 and S2 Fig. There were 10 sDNBs (**S11 Table**)  sDNB and early-warning signals based on the other threshold.(XLSX)  Click here for additional data file
Genes (7): GEMIN6, HSPA4L, SNX2, FCF1, PRDX1, IL10, GAREM1

Column: pcbi.1005633.s013.xlsx-Table_S11-Unnamed_779
Caption: influenza symptoms, as shown in Fig 3 and S2 Fig. There were 10 sDNBs (**S11 Table**)  sDNB and early-warning signals based on the other threshold.(XLSX)  Click here for additional data file
Genes (7): TMOD3, DPYSL3, PPP1R12A, RPS4Y1, EXT1, SH2D1A, CYP39A1

Column: pcbi.1005633.s013.xlsx-Table_S11-Unnamed_780
Caption: influenza symptoms, as shown in Fig 3 and S2 Fig. There were 10 sDNBs (**S11 Table**)  sDNB and early-warning signals based on the other threshold.(XLSX)  Click here for additional data file
Genes (7): PRR16, TMOD1, MS4A3, ATP5PF, YIPF1, C1GALT1C1, ABHD3

Column: pcbi.1005633.s013.xlsx-Table_S11-Unnamed_781
Caption: influenza symptoms, as shown in Fig 3 and S2 Fig. There were 10 sDNBs (**S11 Table**)  sDNB and early-warning signals based on the other threshold.(XLSX)  Click here for additional data file
Genes (7): AURKB, CETN3, RBBP4, POLE3, TXNL4B, ABL2, RNF138

Column: pcbi.1005633.s013.xlsx-Table_S11-Unnamed_782
Caption: influenza symptoms, as shown in Fig 3 and S2 Fig. There were 10 sDNBs (**S11 Table**)  sDNB and early-warning signals based on the other threshold.(XLSX)  Click here for additional data file
Genes (7): PTBP3, EFEMP2, EMC8, ELSPBP1, CTSO, HOMER3, HLA-DRA

Column: pcbi.1005633.s013.xlsx-Table_S11-Unnamed_783
Caption: influenza symptoms, as shown in Fig 3 and S2 Fig. There were 10 sDNBs (**S11 Table**)  sDNB and early-warning signals based on the other threshold.(XLSX)  Click here for additional data file
Genes (7): GOLM1, EMX2, FCN2, LARP6, LIMK2, UEVLD, OSBPL8

Column: pcbi.1005633.s013.xlsx-Table_S11-Unnamed_784
Caption: influenza symptoms, as shown in Fig 3 and S2 Fig. There were 10 sDNBs (**S11 Table**)  sDNB and early-warning signals based on the other threshold.(XLSX)  Click here for additional data file
Genes (7): SLC39A6, GLUL, SLC7A11, FEM1C, FH, CEP57, NOVA1

Column: pcbi.1005633.s013.xlsx-Table_S11-Unnamed_785
Caption: influenza symptoms, as shown in Fig 3 and S2 Fig. There were 10 sDNBs (**S11 Table**)  sDNB and early-warning signals based on the other threshold.(XLSX)  Click here for additional data file
Genes (7): BCL2A1, FFAR2, BRIP1, TAF7, H4C4, POLB, NIT1

Column: pcbi.1005633.s013.xlsx-Table_S11-Unnamed_786
Caption: influenza symptoms, as shown in Fig 3 and S2 Fig. There were 10 sDNBs (**S11 Table**)  sDNB and early-warning signals based on the other threshold.(XLSX)  Click here for additional data file
Genes (7): CSRP1, FGF13, EEF1E1, NDP, OSM, BCL10, RGS13

Column: pcbi.1005633.s013.xlsx-Table_S11-Unnamed_787
Caption: influenza symptoms, as shown in Fig 3 and S2 Fig. There were 10 sDNBs (**S11 Table**)  sDNB and early-warning signals based on the other threshold.(XLSX)  Click here for additional data file
Genes (7): GAS7, CD48, PRPF40A, LAT2, CIT, RBM47, PRMT8

Column: pcbi.1005633.s013.xlsx-Table_S11-Unnamed_788
Caption: influenza symptoms, as shown in Fig 3 and S2 Fig. There were 10 sDNBs (**S11 Table**)  sDNB and early-warning signals based on the other threshold.(XLSX)  Click here for additional data file
Genes (7): ARHGEF10, DNAJC6, SH3BP4, MGAT1, GPN3, NRAS, DHRS9

Column: pcbi.1005633.s013.xlsx-Table_S11-Unnamed_789
Caption: influenza symptoms, as shown in Fig 3 and S2 Fig. There were 10 sDNBs (**S11 Table**)  sDNB and early-warning signals based on the other threshold.(XLSX)  Click here for additional data file
Genes (7): OCA2, LRRN3, NT5C2, LY6E, OSTM1, PDK4, STS

Column: pcbi.1005633.s013.xlsx-Table_S11-Unnamed_790
Caption: influenza symptoms, as shown in Fig 3 and S2 Fig. There were 10 sDNBs (**S11 Table**)  sDNB and early-warning signals based on the other threshold.(XLSX)  Click here for additional data file
Genes (7): ACOT9, SMC4, PSMB8, DCAF10, LYRM1, REL, H2BC5

Column: pcbi.1005633.s013.xlsx-Table_S11-Unnamed_791
Caption: influenza symptoms, as shown in Fig 3 and S2 Fig. There were 10 sDNBs (**S11 Table**)  sDNB and early-warning signals based on the other threshold.(XLSX)  Click here for additional data file
Genes (7): FCN1, RIMS1, BMAL2, ACSL4, GALK1, MIS18BP1, BAZ1A

Column: pcbi.1005633.s013.xlsx-Table_S11-Unnamed_792
Caption: influenza symptoms, as shown in Fig 3 and S2 Fig. There were 10 sDNBs (**S11 Table**)  sDNB and early-warning signals based on the other threshold.(XLSX)  Click here for additional data file
Genes (7): SLC6A8, AK2, HMGCS1, RTCB, NDUFB7, ENPP1, PLEKHB2

Column: pcbi.1005633.s013.xlsx-Table_S11-Unnamed_793
Caption: influenza symptoms, as shown in Fig 3 and S2 Fig. There were 10 sDNBs (**S11 Table**)  sDNB and early-warning signals based on the other threshold.(XLSX)  Click here for additional data file
Genes (7): EFR3A, TLR1, CR1, ATP8A1, OSGIN2, IDI1, TMEM160

Column: pcbi.1005633.s013.xlsx-Table_S11-Unnamed_794
Caption: influenza symptoms, as shown in Fig 3 and S2 Fig. There were 10 sDNBs (**S11 Table**)  sDNB and early-warning signals based on the other threshold.(XLSX)  Click here for additional data file
Genes (7): FKBP4, PTN, IFNGR1, CHMP2B, LSM1, P4HA1, TPO

Column: pcbi.1005633.s013.xlsx-Table_S11-Unnamed_795
Caption: influenza symptoms, as shown in Fig 3 and S2 Fig. There were 10 sDNBs (**S11 Table**)  sDNB and early-warning signals based on the other threshold.(XLSX)  Click here for additional data file
Genes (7): STAT3, DNAJA1, CDV3, ACAT1, CREB3, SCYL2, RNF31

Column: pcbi.1005633.s013.xlsx-Table_S11-Unnamed_796
Caption: influenza symptoms, as shown in Fig 3 and S2 Fig. There were 10 sDNBs (**S11 Table**)  sDNB and early-warning signals based on the other threshold.(XLSX)  Click here for additional data file
Genes (6): SNAP29, ATG12, MS4A6A, OAZ1, TLR5, FBLN1

Column: pcbi.1005633.s013.xlsx-Table_S11-Unnamed_797
Caption: influenza symptoms, as shown in Fig 3 and S2 Fig. There were 10 sDNBs (**S11 Table**)  sDNB and early-warning signals based on the other threshold.(XLSX)  Click here for additional data file
Genes (7): DSC1, PPP2R3A, EIF1B, PSMC6, MPDU1, CFLAR, CSPG5

Column: pcbi.1005633.s013.xlsx-Table_S11-Unnamed_798
Caption: influenza symptoms, as shown in Fig 3 and S2 Fig. There were 10 sDNBs (**S11 Table**)  sDNB and early-warning signals based on the other threshold.(XLSX)  Click here for additional data file
Genes (7): PLA2G4A, RIN2, FBXL5, RPL27, PRKAG1, GMPPA, MOS

Column: pcbi.1005633.s013.xlsx-Table_S11-Unnamed_799
Caption: influenza symptoms, as shown in Fig 3 and S2 Fig. There were 10 sDNBs (**S11 Table**)  sDNB and early-warning signals based on the other threshold.(XLSX)  Click here for additional data file
Genes (7): FKBP2, KPNA3, GDI2, LCP2, TUBB6, IFITM2, RSL1D1

Column: pcbi.1005633.s013.xlsx-Table_S11-Unnamed_800
Caption: influenza symptoms, as shown in Fig 3 and S2 Fig. There were 10 sDNBs (**S11 Table**)  sDNB and early-warning signals based on the other threshold.(XLSX)  Click here for additional data file
Genes (7): GCA, HOXA5, HDAC9, AHCY, PTPRT, N4BP1, PAK1

Column: pcbi.1005633.s013.xlsx-Table_S11-Unnamed_801
Caption: influenza symptoms, as shown in Fig 3 and S2 Fig. There were 10 sDNBs (**S11 Table**)  sDNB and early-warning signals based on the other threshold.(XLSX)  Click here for additional data file
Genes (7): LTBP1, PLVAP, NUDT15, EGLN1, AGFG1, PPP4R1, CDX4

Column: pcbi.1005633.s013.xlsx-Table_S11-Unnamed_802
Caption: influenza symptoms, as shown in Fig 3 and S2 Fig. There were 10 sDNBs (**S11 Table**)  sDNB and early-warning signals based on the other threshold.(XLSX)  Click here for additional data file
Genes (7): JCHAIN, NUP62CL, HCCS, CHRM4, PIM2, ZNF410, SERPINB1

Column: pcbi.1005633.s013.xlsx-Table_S11-Unnamed_803
Caption: influenza symptoms, as shown in Fig 3 and S2 Fig. There were 10 sDNBs (**S11 Table**)  sDNB and early-warning signals based on the other threshold.(XLSX)  Click here for additional data file
Genes (7): USP14, KCNK13, ATP6V0B, MT1M, HEBP2, IRF9, WDFY3

Column: pcbi.1005633.s013.xlsx-Table_S11-Unnamed_804
Caption: influenza symptoms, as shown in Fig 3 and S2 Fig. There were 10 sDNBs (**S11 Table**)  sDNB and early-warning signals based on the other threshold.(XLSX)  Click here for additional data file
Genes (7): CERS6, RANGAP1, GIMAP4, CD59, SLC22A4, ZNF208, CSDE1

Column: pcbi.1005633.s013.xlsx-Table_S11-Unnamed_805
Caption: influenza symptoms, as shown in Fig 3 and S2 Fig. There were 10 sDNBs (**S11 Table**)  sDNB and early-warning signals based on the other threshold.(XLSX)  Click here for additional data file
Genes (7): E2F8, SLC13A4, ODR4, SMAD1, CLEC5A, IGSF6, MRPS7

Column: pcbi.1005633.s013.xlsx-Table_S11-Unnamed_806
Caption: influenza symptoms, as shown in Fig 3 and S2 Fig. There were 10 sDNBs (**S11 Table**)  sDNB and early-warning signals based on the other threshold.(XLSX)  Click here for additional data file
Genes (7): CASP8, TIMP4, NUDT1, ACTR3, RNASEL, MYT1, HNRNPH2

Column: pcbi.1005633.s013.xlsx-Table_S11-Unnamed_807
Caption: influenza symptoms, as shown in Fig 3 and S2 Fig. There were 10 sDNBs (**S11 Table**)  sDNB and early-warning signals based on the other threshold.(XLSX)  Click here for additional data file
Genes (7): MFSD11, LMTK2, CLIC2, CCDC85B, SENP2, PHEX, ENO2

Column: pcbi.1005633.s013.xlsx-Table_S11-Unnamed_808
Caption: influenza symptoms, as shown in Fig 3 and S2 Fig. There were 10 sDNBs (**S11 Table**)  sDNB and early-warning signals based on the other threshold.(XLSX)  Click here for additional data file
Genes (7): ASB6, PDXK, CCNC, KANSL1L, PSMA3, MAGEA8, AHNAK2

Column: pcbi.1005633.s013.xlsx-Table_S11-Unnamed_809
Caption: influenza symptoms, as shown in Fig 3 and S2 Fig. There were 10 sDNBs (**S11 Table**)  sDNB and early-warning signals based on the other threshold.(XLSX)  Click here for additional data file
Genes (7): RPS27L, MAP1B, AKAP10, STOM, TOR3A, RECQL, MTMR6

Column: pcbi.1005633.s013.xlsx-Table_S11-Unnamed_810
Caption: influenza symptoms, as shown in Fig 3 and S2 Fig. There were 10 sDNBs (**S11 Table**)  sDNB and early-warning signals based on the other threshold.(XLSX)  Click here for additional data file
Genes (7): BRCC3, CRNN, SLC1A3, SOX18, DCAF11, SYNC, SLC37A1

Column: pcbi.1005633.s013.xlsx-Table_S11-Unnamed_811
Caption: influenza symptoms, as shown in Fig 3 and S2 Fig. There were 10 sDNBs (**S11 Table**)  sDNB and early-warning signals based on the other threshold.(XLSX)  Click here for additional data file
Genes (7): GMFB, CCDC81, NDUFS7, RPS14, MTHFD2, FXYD6, NCBP2

Column: pcbi.1005633.s013.xlsx-Table_S11-Unnamed_812
Caption: influenza symptoms, as shown in Fig 3 and S2 Fig. There were 10 sDNBs (**S11 Table**)  sDNB and early-warning signals based on the other threshold.(XLSX)  Click here for additional data file
Genes (7): CHMP2B, PKN2, SEZ6L2, DRAM1, NADK, FAM8A1, TMEM33
